Paper: PMC9503237
Gene lists read by software from the paper's tables and supplementary files (Rummagene). Names were converted to human gene symbols, whatever the organism studied; row order is not kept.

Column: ijms-23-10971.nxml--Sample
Caption: Fourteen Enterococcus strains were studied (**Table 1**)  Enterococcus strains used in this study. Total virulence factor peptides represent the number of peptides identified by LC–ESI-MS/MS. CECT—Spanish Type Culture Collection. F3 lacks a GenBank accession number because the sequencing chromatogram did not show enough qualityF1F2F3F4F5F7F9F10F11F12F13F14F15F16Total peptides
Genes (8): F2 F9 F12 F10 F11 F3 F7 F5
